Paper: PMC9718109
Gene lists read by software from the paper's tables and supplementary files (Rummagene). Names were converted to human gene symbols, whatever the organism studied; row order is not kept.

Column: main.nxml--Gene
Caption: Hercules, CA, USA. The sequences of the PCR primer pairs used are provided in **Table 1**  Primer sequences used in this studyTNFARIL1BCD68CD80CD86GAPDH
Genes (6): CD68 CD80 CD86 GAPDH IL1B TNF
